Gene lists read by software from the paper's tables and supplementary files (Rummagene). Names were converted to human gene symbols, whatever the organism studied; row order is not kept.

Genes (6): SSTR5 DIO2 ARRB1 HPRT1 GAPDH ACTB
Column: JCMM-22-2110.nxml--Gene
Caption: μL aliquots of cDNA were amplified by qPCR using the primers specified in Table **1**  Primer sequences, product sizes and GenBank accession numbers used for quantitative assessment of β‐arrestin 1, β‐arrestin 2, sst2, sst5 and D2 and housekeeping genes (ACTB, HPRT1, GAPDH) by real‐time RT‐PCRACTBHPRT1GAPDHSST2SST5D2ARRB1

Paper: PMC5867117
